Paper: PMC8012550
Gene lists read by software from the paper's tables and supplementary files (Rummagene). Names were converted to human gene symbols, whatever the organism studied; row order is not kept.

Column: fcell-09-643644.nxml--Gene
Caption: epithelial cells pathway (genetic variants were found in PIK3CD, DOCK1, CRK, CTNNA3, and FN1) (**Tables 6**)  The clinical features of 16 SAPHO patients and genetic variants corresponding to GWAS results (P < 6.24 × 10–8)CLIP2PAPLNCACNG4APBA2FBXO17
Genes (10): CDC42BPA, APBA2, N4BP3, DRC11L, FBXO17, PEX16, CLIP2, PAPLN, CDC25B, CACNG4

Column: fcell-09-643644.nxml--Location
Genes (5): CACNG4, APBA2, CLIP2, FBXO17, PAPLN
